Paper: PMC13718810
Gene lists read by software from the paper's tables and supplementary files (Rummagene). Names were converted to human gene symbols, whatever the organism studied; row order is not kept.

Column: mmc3.xlsx-Sheet2-Unnamed_1
Genes (47): CALM2 CARMIL1 CC2D2A CCDC85C CD248 CENPE COL21A1 DDRGK1 DMD DST ELMO1 EVX1 FBXO15 FOXA2 FRMPD4 GALNT2 GZF1 HEBP2 ITPKC KIZ LAMC1 LMNB2 LRGUK NAPB NDUFAF5 NKX2-2 NKX2-4 NPL NRXN3 PAX1 PGBD5 PSD2 PTPRF RIPOR2 RNF220 RPS6KA2 SAMTOR SLC12A7 SPSB4 SSTR4 TASP1 THBD TIMM21 TMEM168 TNS3 XRN2 ZBTB37

Column: mmc4.xlsx-GO_nominal_p05-Unnamed_11
Genes (15): CARMIL1 CC2D2A DST ELMO1 ITPKC LRGUK NAPB NDUFAF5 PSD2 SAMTOR SLC12A7 SSTR4 THBD TIMM21 XRN2

Column: mmc6.xlsx-Sheet1-Table_S6_Protein_protein_interaction_network_analysis_of_candidate_genes_associated_with_egg-production_traits_in_Wenchang_chickens; mmc6.xlsx-Sheet1-Unnamed_1
Genes (18): DMD EVX1 FBXO15 FOXA2 GALNT2 GZF1 KIZ LMNB2 NKX2-2 NPL NRXN3 PGBD5 RNF220 SLC12A7 SPSB4 TIMM21 TNS3 ZBTB37
